Paper: PMC13691449
Gene lists read by software from the paper's tables and supplementary files (Rummagene). Names were converted to human gene symbols, whatever the organism studied; row order is not kept.

Column: v1.xml-Table_III-Target_gene
Genes (6): CDK16 CUEDC2 ELAVL1 HMGA1 ROCK1 TGFBR1
